Gene lists read by software from the paper's tables and supplementary files (Rummagene). Names were converted to human gene symbols, whatever the organism studied; row order is not kept.

Genes (252): AARD, ADAM33, ADIPOQ, AKR1B10, AKR1C1, ALPK1, ALS2CL, ANKRD60, ANPEP, ASIC4, BCAS1, BPIFB4, C11orf96, C1S, C20orf203, C3, C4BPB, C5AR2, C6orf132, C9orf152, CAMK2A, CAPN6, CCL11, CCL20, CCR4, CD69, CDC42EP1, CDH7, CDHR1, CDR2L, CEACAM5, CEACAM7, CEL, CELF4, CFTR, CHAT, CHRD, CHST8, CITED1, CLDN2, CLVS2, CNTNAP4, COL19A1, COL25A1, COL5A1, COL6A3, CRISP3, CRISPLD2, CRP, CSF3, CXCL2, CXCL3, CYP19A1, CYP2W1, DAB1, DAPL1, DDX43, DEFB1, DIO3, DLEC1, DLG2, DPEP1, DPF1, DPT, DRGX, DTX1, EDAR, ELAVL3, EPS8L1, ERN2, F2RL2, F3, FGF7, FNDC9, FOLR1, FOSL1, FOXF2, FOXI2, FOXO6, FUT9, GABRA3, GHR, GHSR, GJB3, GLP1R, GLRA1, GPC4, GPRC5A, GRIA1, GRID2, HAND2, HAP1, HAS1, HAS2, HLA-F, HOXA1, HRK, HTR2A, IAPP, ICOS, IGSF1, IGSF21, IL17REL, IL20RA, IL6, INAVA, ISM2, JAKMIP1, KCNK6, KCNN4, KCTD16, KDELR3, KIAA2012, KLHL14, KLHL34, KLHL38, KRT16, KRT17, LAMB3, LCN2, LGALS9C, LGR5, LGR6, LIF, LRG1, LRRTM1, LRRTM3, MAGEL2, MCF2L2, MCHR1, MGARP, MGST1, MINAR1, MLC1, MMP1, MMP19, MMP2, MMP3, MMP7, MROH2A, MSX2, MUC1, MUC16, MUC5B, MUC6, MYO1A, MYOT, NAALAD2, NEB, NGB, NHLH2, NIPAL4, NKAIN2, NPPA, NPY5R, NR0B2, NRIP3, NXPH1, OLFM3, OLFM4, OLFML3, OPRD1, OR13A1, OSR2, PAGE2, PAGE5, PAK5, PAX2, PCDHGA7, PCDHGA8, PDZD2, PHACTR3, PHYHD1, PI16, PIGR, PLA2G2A, PLAU, PLEKHN1, PLEKHS1, PLIN4, PLPPR5, PM20D1, PON1, PRAME, PRSS8, PTGES, PTPRO, RCOR2, RNF175, RP1L1, RUMY4, RUNX2, S100A14, SAA1, SELE, SEMA3B, SERPINA11, SERPINB2, SERPINB4, SFN, SH3RF3, SHH, SHISA8, SLC19A3, SLC1A7, SLC24A2, SLC2A12, SLC34A2, SLPI, SNAI1, SOCS3, SPHK1, SPIB, SPMIP7, SPOCK2, SRPX2, SST, SVEP1, SYNDIG1L, SYNPR, SYT11, TAGLN3, TCHH, TDRD5, TFF2, THSD7A, TMEM63A, TMEM92, TMPRSS4, TNFRSF10B, TNFSF14, TNFSF9, TRARG1, TRAT1, TRIM55, TRPM3, TRPV4, TTBK1, TWIST2, UGT1A1, UNC13C, UPK1B, VAX2, VENTX, VTCN1, WNT7A, YPEL4, ZNF365, ZNF541, ZNF593, ZNF831, ZYG11A
Column: mmc2.xlsx-Supp_Table_3-Ensemble_ID
Caption: transcriptional regulator in PanNETs. From these, 46.78% were upregulated and 53.22% downregulated (Figure S2B; **Table S3**)  Data S1. Tables S3–S8

Genes (254): AARD, ADAM33, ADIPOQ, AKR1B10, AKR1C1, ALPK1, ALS2CL, ANKRD60, ANPEP, ASIC4, BCAS1, BPIFB4, C11orf96, C1S, C20orf203, C3, C4BPB, C5AR2, C6orf132, C9orf152, CAMK2A, CAPN6, CCL11, CCL20, CCR4, CD69, CDC42EP1, CDH7, CDHR1, CDR2L, CEACAM5, CEACAM7, CEL, CELF4, CFTR, CHAT, CHRD, CHST8, CITED1, CLDN2, CLVS2, CNTNAP4, COL19A1, COL25A1, COL5A1, COL6A3, CRISP3, CRISPLD2, CRP, CSF3, CXCL2, CXCL3, CYP19A1, CYP2B6, CYP2W1, DAB1, DAPL1, DDX43, DEFB1, DIO3, DLEC1, DLG2, DPEP1, DPF1, DPT, DRGX, DTX1, EDAR, ELAVL3, EPS8L1, ERN2, F2RL2, F3, FGF7, FNDC9, FOLR1, FOSL1, FOXF2, FOXI2, FOXO6, FUT9, GABRA3, GHR, GHSR, GJB3, GLP1R, GLRA1, GPC4, GPRC5A, GRIA1, GRID2, HAND2, HAP1, HAS1, HAS2, HLA-F, HOXA1, HRK, HTR2A, IAPP, ICOS, IGSF1, IGSF21, IL17REL, IL20RA, IL6, INAVA, ISM2, JAKMIP1, KCNK6, KCNN4, KCTD16, KDELR3, KIAA2012, KLHL14, KLHL34, KLHL38, KRT16, KRT17, LAMB3, LCN2, LGALS9C, LGR5, LGR6, LIF, LRG1, LRRTM1, LRRTM3, MAGEL2, MCF2L2, MCHR1, MGARP, MGST1, MINAR1, MLC1, MMP1, MMP19, MMP2, MMP3, MMP7, MROH2A, MSX2, MUC1, MUC16, MUC5B, MUC6, MYO1A, MYOT, NAALAD2, NEB, NGB, NHLH2, NIPAL4, NKAIN2, NPPA, NPY5R, NR0B2, NRIP3, NXPH1, OLFM3, OLFM4, OLFML3, OPRD1, OR13A1, OSR2, PAGE2, PAGE5, PAK5, PAX2, PCDHGA7, PCDHGA8, PDZD2, PHACTR3, PHYHD1, PI16, PIGR, PLA2G2A, PLAU, PLEKHN1, PLEKHS1, PLIN4, PLPPR5, PM20D1, PON1, PRAME, PRSS8, PTGES, PTPRO, RCOR2, RNF175, RP1L1, RUMY4, RUNX2, S100A14, SAA1, SELE, SEMA3B, SERPINA11, SERPINB2, SERPINB4, SFN, SH3RF3, SHH, SHISA8, SLC19A3, SLC1A7, SLC24A2, SLC2A12, SLC34A2, SLPI, SNAI1, SOCS3, SPHK1, SPIB, SPMIP7, SPOCK2, SRPX2, SST, SVEP1, SYNDIG1L, SYNPR, SYT11, TAGLN3, TCEAL6, TCHH, TDRD5, TFF2, THSD7A, TMEM63A, TMEM92, TMPRSS4, TNFRSF10B, TNFSF14, TNFSF9, TRARG1, TRAT1, TRIM55, TRPM3, TRPV4, TTBK1, TWIST2, UGT1A1, UNC13C, UPK1B, VAX2, VENTX, VTCN1, WNT7A, YPEL4, ZNF365, ZNF541, ZNF593, ZNF831, ZYG11A
Column: mmc2.xlsx-Supp_Table_3-Gene
Caption: transcriptional regulator in PanNETs. From these, 46.78% were upregulated and 53.22% downregulated (Figure S2B; **Table S3**)  Data S1. Tables S3–S8

Genes (1593): A2M, AADAT, AAGAB, AAK1, AASDHPPT, ABCB8, ABCC2, ABCC3, ABCC8, ABO, ABTB3, ACBD5, ACE, ACER2, ACHE, ACOT11, ACOT2, ACOT7, ACP2, ACSL4, ACTMAP, ACVR1, ADAM19, ADCY7, ADGRB1, ADGRB2, ADGRE5, ADGRG1, AGAP2, AGFG1, AIDA, AIP, AK3, AKR1B1, AKT1S1, ALCAM, ALDH1L2, ALDH3B2, ALDH4A1, ALDH5A1, ALDH9A1, ALG10, ALG10B, ALKBH4, ALKBH7, AMIGO2, AMMECR1, AMPD2, ANAPC13, ANKEF1, ANKFY1, ANKRD18B, ANKRD46, ANKRD50, ANO10, ANO6, ANP32E, ANTXR2, ANXA2, ANXA3, AOPEP, AP1M2, AP1S3, AP2A1, AP2B1, AP3M1, AP4B1, APBB2, APELA, APOD, APRT, AQP3, ARAP3, ARB2A, ARC, ARF3, ARFIP1, ARHGAP1, ARHGAP4, ARHGAP44, ARHGAP6, ARHGDIA, ARHGDIB, ARHGEF1, ARHGEF10, ARHGEF25, ARHGEF26, ARHGEF4, ARID5B, ARL1, ARL5A, ARMC1, ARNT, ARPC5, ARRDC4, ASB1, ASIC2, ATAD2, ATAD5, ATG4A, ATL3, ATOSB, ATP11B, ATP13A2, ATP1A1, ATP1A3, ATP1B1, ATP5MC1, ATP5MC3, ATP6AP1, ATP6V0A2, ATP6V0E1, ATP6V1G1, ATP8A2, ATP8B1, ATP9A, ATRX, AUNIP, B2M, B3GNT2, B3GNT3, B3GNT9, B4GALNT2, B4GAT1, B9D1, BAIAP3, BANF1, BATF3, BBLN, BCAT1, BCAT2, BCL2, BCL9, BCL9L, BEND3, BET1, BET1L, BEX2, BHLHE41, BICRAL, BLM, BLOC1S5, BLTP2, BMAL1, BMP8B, BMPR2, BOD1, BOLA2B, BPNT2, BRCA2, BRF1, BRIP1, BROX, BSCL2, BTBD3, BTBD8, BTRC, BUB3, C12orf57, C17orf58, C1orf116, C1orf210, C5orf15, C6orf120, C8orf82, CA11, CA9, CACHD1, CACNA1C, CACNB1, CACNG4, CALD1, CALU, CAMK1D, CAMK2B, CAMK4, CAMSAP2, CANX, CAPN5, CAPN8, CAPNS1, CAPZA1, CARD10, CARMIL2, CASK, CASP7, CASTOR1, CASTOR2, CAT, CBL, CBX3, CBX5, CCDC117, CCDC138, CCDC149, CCDC188, CCDC40, CCDC47, CCDC50, CCDC78, CCDC88C, CCDC9B, CCN1, CCNC, CCND2, CCND3, CCSAP, CD200, CD63, CD99L2, CDC25A, CDC50B, CDCP1, CDH11, CDH18, CDH24, CDH26, CDH6, CDHR1, CDK10, CDK2AP2, CDK6, CDK9, CDKL2, CDKN2B, CEACAM5, CEACAM6, CELF4, CELSR2, CENPH, CENPK, CENPP, CENPQ, CENPU, CENPV, CEP120, CEP128, CEP170, CERS4, CERS6, CES2, CFAP47, CFAP61, CFAP97, CGA, CGN, CHAC1, CHCHD10, CHD4, CHGA, CHGB, CHMP2B, CHMP4C, CHP1, CHPF, CHRD, CHRNB2, CHRNG, CHST15, CIART, CIB1, CIRBP, CITED4, CKAP4, CKMT1A, CKMT1B, CLASP2, CLDN3, CLIP2, CLIP4, CLK2, CLMN, CLNK, CLSTN3, CMSS1, CNN2, CNNM1, CNOT12, CNOT7, COA7, COIL, COL1A1, COL6A1, COLEC10, COMT, COPZ1, COQ10A, COQ4, COQ7, CORO1A, CORO2B, CORO6, COTL1, COX6B1, COX6C, COX7B, CPAMD8, CPLX1, CPM, CPNE1, CPTP, CRABP1, CRACR2B, CREB3L1, CREB5, CRELD2, CRISP3, CRK, CRTC1, CRTC2, CRTC3, CRY2, CRYM, CST3, CTH, CTNNBL1, CTNS, CTR9, CTSL, CTXN1, CUEDC1, CUL5, CUTA, CWC15, CX3CR1, CYB5D1, CYB5R3, CYBA, CYC1, CYP2J2, DACT2, DAGLA, DAP3, DARS2, DAZAP2, DBF4B, DBP, DBT, DCDC2, DCP1A, DCP2, DDA1, DDAH1, DDAH2, DDC, DDHD2, DDT, DDX10, DELE1, DENND1C, DENND2B, DENND5B, DENND6A, DEPDC1, DEPTOR, DERL1, DESI1, DESI2, DHFR2, DHPS, DHRS11, DHRS7, DHX32, DHX40, DHX8, DIP2B, DIRAS1, DISP3, DLG4, DLGAP1, DLL4, DMAP1, DMRTA1, DNAJB9, DNAJC10, DNAJC3, DNAJC4, DNALI1, DNER, DOC2B, DOCK6, DOK4, DOK7, DPYSL2, DPYSL3, DPYSL5, DRD4, DROSHA, DSCAM, DTL, DTNA, DTX3, DTX3L, DUS4L-BCAP29, DUSP11, DUSP23, DUSP5, DYNC2I1, DYNLT3, DYRK2, E2F7, EDEM3, EEA1, EEF1G, EEPD1, EFNA2, EFNA3, EFNB3, EFR3B, EGFL7, EHBP1L1, EID1, EID3, EIF3D, EIF4B, EIF4E2, EIF4E3, EIF4EBP2, EIF5B, ELAC2, ELAPOR1, ELMO3, ELOA, ELOF1, ELOVL2, ELOVL7, EMC10, EML2, EML3, EMP2, ENC1, ENDOV, ENOX2, ENTPD3, EPB41L1, EPDR1, EPHA7, EPHB3, EPHX1, EPOR, EPS8L1, ERAP1, ERBB3, ERCC5, ERF, ERG28, ERGIC1, ERGIC3, ERLEC1, ERLIN2, ERMP1, ERN1, ERO1A, ERP27, ESRP1, ESRRA, ESYT2, ETFDH, ETNK1, EXO1, F2R, F2RL1, F2RL3, F5, FA2H, FAAH, FAAP20, FADS1, FAM110A, FAM110C, FAM111B, FAM163A, FAM171B, FAM174C, FAM234B, FAM8A1, FANCA, FAR1, FARP1, FARP2, FBRS, FBXL12, FBXL17, FBXL6, FBXL8, FBXO41, FBXW7, FEM1B, FGFBP1, FGFR1, FHL3, FHOD1, FIGN, FKBP11, FKBP2, FKBP5, FKBP7, FNDC3A, FNIP2, FOXC1, FOXJ1, FOXO1, FOXO4, FOXO6, FRAS1, FREM1, FRK, FRMD6, FRMPD3, FRY, FTL, FTSJ1, FUCA1, FUT3, FXYD5, FXYD6, FYN, FZD3, FZD4, FZD6, FZD8, G3BP1, G3BP2, GABBR2, GABPA, GABPB1, GABPB2, GABRA2, GABRR1, GALE, GALNS, GAN, GAP43, GAS2L3, GBA1, GBA2, GDF11, GDF15, GDPGP1, GHDC, GINS4, GIPR, GJB1, GJB2, GLI4, GLRA3, GLUL, GMPPA, GMPPB, GMPR2, GNG10, GNPTAB, GNS, GOLGA4, GOLGA7B, GOLGA8N, GOLGA8O, GOLT1A, GOPC, GP2, GPC4, GPCPD1, GPM6B, GPN1, GPR137, GPR137B, GPR146, GPR155, GPR158, GPR162, GPRC5C, GPT2, GREB1L, GRIP2, GRM8, GRP, GRWD1, GSN, GSTM4, GTF3C4, GTPBP8, GXYLT1, GYG1, H2BC26, H3-3A, HAGHL, HAND2, HCLS1, HCN2, HDAC7, HEATR5B, HEATR6, HECTD4, HELB, HELLS, HELZ2, HERPUD2, HES1, HES4, HGFAC, HIGD2A, HIPK1, HIPK2, HIPK3, HIVEP3, HK2, HLF, HMG20B, HMGA2, HMGN4, HNRNPD, HOMER1, HOXC8, HPN, HPRT1, HS3ST1, HS3ST2, HS6ST1, HS6ST2, HS6ST3, HSD17B8, HSDL2, HSF4, HSH2D, HSP90B1, HSPA13, HSPG2, HUNK, HYI, HYOU1, IAH1, IARS2, ICMT, ID4, IDH3A, IDUA, IER3, IFI27L2, IFT70A, IFT70B, IGF1R, IGF2BP2, IGF2BP3, IGF2R, IGFBP5, IGFBPL1, IGFN1, IGSF3, IGSF8, IGSF9, IL10RB, IL12RB2, IL13RA2, IL17C, IL17RD, IL1R1, IL6R, IL6ST, ILDR2, IMPA2, IMPACT, INO80B, INTS3, IP6K2, IPO4, IPO8, IQSEC1, IRGQ, IRS2, IRS4, IRX5, ISCU, ISOC1, ITCH, ITGA6, ITGA9, ITM2B, ITM2C, ITPRID1, ITPRID2, IVNS1ABP, JAG1, JAK1, JKAMP, JPH1, JSRP1, JUN, KAZALD1, KBTBD8, KCNF1, KCNH6, KCNK1, KCNK12, KCNMA1, KCNQ5, KCTD1, KCTD10, KCTD12, KCTD16, KCTD20, KDM3A, KDM6B, KHNYN, KIAA0040, KIAA1191, KIAA1549L, KIF21A, KIF26A, KIF3C, KIF5B, KIFC2, KIFC3, KITLG, KLF16, KLF5, KLF7, KLHL15, KLHL41, KLHL42, KLHL8, KLHL9, KNTC1, KRCC1, KREMEN1, KRTCAP2, L1CAM, LACTB, LAMC2, LAMP2, LAMTOR2, LAMTOR3, LARGE1, LATS2, LBR, LCLAT1, LDAH, LDLRAD4, LDOC1, LEF1, LFNG, LGI2, LGR5, LILRA2, LIMCH1, LIN7A, LINGO2, LIPA, LIPH, LMNA, LNX1, LOC728743, LONRF3, LPCAT4, LPGAT1, LRP2, LRP4, LRP6, LRRC20, LRRC56, LRRC58, LRRC8B, LSAMP, LSM14A, LSM7, LTBP1, LTBP3, LTBP4, LYNX1, LYST, LZTS3, MACROD2, MAFF, MAGEF1, MAGT1, MAK16, MAL2, MAML2, MAN2B1, MANF, MAOA, MAP1A, MAP1LC3B, MAP2, MAP2K4, MAP7D2, MAPK8, MAPK9, MAPRE1, MAPRE3, MARCHF4, MARCHF9, MARVELD2, MAST3, MATCAP2, MATN2, MBOAT1, MBOAT2, MBOAT7, MBTPS1, MCFD2, MCL1, MCM10, MCM4, MDK, MED28, MEIS1, MET, MFSD6, MGAT4A, MGAT4B, MGST2, MIA3, MIB1, MICAL1, MICALL2, MIER3, MINAR1, MINDY2, MISP3, MLEC, MLH3, MLLT1, MLPH, MMP10, MMP2, MMP24, MMS22L, MN1, MNX1, MOB3A, MOGS, MORF4L1, MOSPD3, MOXD1, MPPED1, MPZ, MRAS, MRPL18, MRPL3, MRPL34, MRPL58, MRPS12, MRPS21, MRRF, MSL3B, MSMO1, MSRB3, MST1, MSTO1, MTHFD1L, MTHFD2, MTMR12, MTPN, MTSS2, MTX1, MUC1, MUC13, MUC20, MUC3A, MUL1, MXD1, MXI1, MYADM, MYBL2, MYCBP2, MYDGF, MYO15A, MYO1C, MYO5A, MYO5B, MYO5C, MYRF, MYT1, MZF1, NABP1, NACC1, NAE1, NAGLU, NANP, NCKAP5, NCKAP5L, NCOA5, NCR3LG1, NCS1, NCSTN, NDC1, NDUFA1, NDUFA3, NDUFA5, NDUFV1, NECAB1, NECAP1, NEK7, NELFB, NEO1, NFASC, NFIB, NFKB2, NFYA, NGRN, NID1, NKD2, NKX2-2, NLGN2, NMRK1, NOB1, NOSTRIN, NPAS2, NPC1, NPM3, NPTX1, NR0B1, NR1D1, NR1D2, NR1H2, NR2F6, NR6A1, NRARP, NRBF2, NRDE2, NREP, NSMAF, NT5C, NT5DC1, NT5DC2, NTN4, NUCB1, NUCLEOLIN, NUDT14, NUDT15, NUDT22, NUDT4, NUP50, NXPH1, NXT2, NYAP1, OBSCN, OBSL1, ODC1, OGFOD2, OGN, ONECUT2, OPN3, ORAI2, ORC1, ORC6, OSGEPL1, OSGIN2, OTUD3, OTUD6B, OXLD1, P2RY11, P4HTM, PABPC1L, PACSIN1, PAFAH1B1, PAGR1, PAIP2B, PAK3, PALD1, PANK3, PAPPA2, PBRM1, PBX1, PBX2, PC, PCDH1, PCDHAC1, PCOLCE, PCSK1N, PCSK2, PCYOX1, PCYT1B, PDCD6, PDE11A, PDE1C, PDE4B, PDIA3, PDIA4, PDIA6, PDP1, PDSS1, PDZD11, PELI1, PER1, PER2, PER3, PFAS, PGAM1, PGAP3, PGM1, PGPEP1, PGRMC2, PHACTR2, PHC1, PHF23, PHLDA1, PHLDB3, PHLPP1, PHLPP2, PI4K2B, PIAS3, PIEZO1, PIGO, PIK3AP1, PIK3C2G, PITPNB, PITPNM1, PJA2, PKDCC, PKIA, PKN2, PLA2G3, PLA2G4A, PLAU, PLD6, PLEC, PLEKHA1, PLEKHA3, PLEKHA6, PLEKHA8, PLEKHG3, PLEKHM3, PLOD3, PLPP2, PLS3, PLXNB3, PLXND1, PNKD, PNPLA6, PNPLA7, PNRC1, POF1B, POFUT2, POLA1, POLA2, POLE, POLM, POLQ, POLR1A, POLR2I, POLR2M, POLR3E, POM121, POP1, PPFIA3, PPIB, PPIC, PPIL2, PPM1A, PPM1L, PPP1CC, PPP1R16A, PPP1R26, PPP1R35, PPP2R1B, PPP2R3C, PPP3CA, PPP4R4, PRC1, PRCP, PRDX5, PRIM2, PRKAG2, PRKCD, PRKCI, PRKCSH, PROM2, PROX1, PRPF38A, PRRC2C, PRSS16, PRSS22, PRX, PRXL2A, PSD4, PTCD2, PTCHD1, PTCHD4, PTGS1, PTK2, PTK2B, PTMA, PTPMT1, PTPN1, PTPN13, PTPN3, PTPN6, PTPRJ, PTPRM, PTPRZ1, PXYLP1, PYGO2, PYROXD2, QNG1, QPCT, RAB10, RAB14, RAB26, RAB30, RAB39A, RAB3B, RAB3D, RAB7A, RAB8B, RABAC1, RABGGTB, RAD50, RAD51, RALB, RAP1A, RAP1B, RAP2A, RAPGEF3, RB1CC1, RBM18, RBPJ, RC3H2, RCHY1, RDX, RETREG2, RETREG3, RFK, RFTN1, RGL2, RGL3, RGS14, RGS3, RGS4, RGS6, RHOBTB2, RHPN1, RNASEK, RNASET2, RNF144A, RNF19B, RNF4, RNF6, RNPS1, ROBO1, ROBO2, ROR1, RPL13, RPL15, RPL17, RPL27, RPL31, RPL34, RPL35, RPL36, RPL36A, RPL37, RPL37A, RPL38, RPL41, RPL6, RPL7, RPL7A, RPN1, RPN2, RPS10, RPS15A, RPS17, RPS18, RPS24, RPS29, RPS3, RPS3A, RPS4X, RPS6KA5, RPSA, RRAGD, RRAS2, RRM1, RRM2, RRM2B, RRN3, RRS1, RSAD1, RSL24D1, RSPRY1, RSRC1, RSRP1, RTF1, RTN4IP1, RUSC1, RUVBL2, RXYLT1, S100A10, S100A11, S100A16, S100A6, SACK1G, SALL2, SAMD5, SAMD8, SAP130, SAR1B, SARM1, SARS2, SATB2, SBDS, SBNO1, SCAF1, SCAMP1, SCG5, SCML1, SCNN1B, SCOC, SCRN2, SCRT1, SDC4, SEC11C, SEC23A, SEC23B, SEC24A, SEC24B, SEC24C, SEC61G, SEC62, SEL1L, SEL1L3, SELENBP1, SELENOP, SELENOW, SEMA4G, SEMA6D, SEMA7A, SEPTIN10, SEPTIN11, SERF2, SERPINE1, SERPINI1, SERTAD3, SESN3, SEZ6L2, SF3B4, SFT2D2, SFXN5, SGCB, SGMS2, SGO1, SGSH, SGSM2, SGTA, SH3BGRL2, SH3PXD2A, SH3TC1, SHANK3, SHCBP1, SHISA5, SIL1, SIPA1, SIRT2, SIX1, SKAP1, SKI, SKP2, SLC11A2, SLC12A9, SLC16A9, SLC19A3, SLC1A2, SLC1A4, SLC20A1, SLC23A2, SLC25A23, SLC25A24, SLC25A35, SLC25A36, SLC25A40, SLC25A45, SLC25A6, SLC26A1, SLC26A6, SLC27A3, SLC33A1, SLC33A2, SLC35C1, SLC35D4, SLC36A1, SLC37A4, SLC39A4, SLC39A7, SLC39A8, SLC39A9, SLC41A1, SLC45A3, SLC45A4, SLC4A11, SLC52A2, SLC67A1, SLC6A9, SLC71A1, SLC75A1, SLC7A2, SLC7A6, SLC8A2, SLC9A2, SLF1, SLIT1, SLIT2, SLK, SLX1A, SMAD2, SMAD3, SMAD9, SMAP1, SMC5, SMIM13, SMOC2, SMTN, SNAPC1, SNCA, SNCG, SNRNP27, SNTB2, SNX10, SOAT1, SOCS4, SOCS5, SON, SORT1, SOWAHC, SOX12, SOX13, SPATA20, SPCS2, SPIN4, SPIRE1, SPP1, SPPL2A, SPRED1, SPRED3, SPRY2, SPRY4, SPTLC1, SPTLC2, SPTSSB, SPX, SRD5A3, SRF, SRP72, SRPRA, SRRM4, SS18, SS18L1, SSBP3, SSBP4, SSH1, SSH2, SSR1, SSR2, SSR4, SST, SSTR5, ST3GAL2, ST6GAL1, ST8SIA1, STAG2, STARD13, STARD4, STC1, STC2, STEAP3, STIM2, STING1, STK11IP, STK16, STK32A, STK35, STK36, STK38L, STRADB, STRBP, STT3A, STX2, SUCLG1, SUCNR1, SUGT1, SUMF2, SV2A, SYNE1, SYNE2, SYNGAP1, SYNJ2BP, SYNRG, SYP, SYS1, SYT13, SYT2, SYT5, SYTL5, SYVN1, TACR1, TADA3, TAF9B, TAP2, TAPT1, TARBP2, TATDN1, TBC1D4, TBL1X, TBL1XR1, TC2N, TCP11L1, TCP11L2, TCTN2, TDG, TEAD3, TEC, TENM4, TESK1, TET1, TGFBI, TGFBR2, THBS3, THG1L, THSD7B, THUMPD1, THUMPD3, TICRR, TIMM17B, TIMP1, TIMP2, TJP3, TK2, TKFC, TLE2, TLE5, TLE6, TLN1, TM4SF18, TM9SF1, TM9SF2, TM9SF3, TMBIM4, TMC4, TMED10, TMEM126B, TMEM134, TMEM145, TMEM147, TMEM14A, TMEM154, TMEM170B, TMEM181, TMEM53, TMEM59, TMEM63C, TMEM64, TMEM97, TMPO, TMPPE, TNFRSF11B, TNFRSF12A, TNFRSF13C, TNFSF10, TNFSF13, TNFSF15, TNNT1, TNR, TOB1, TOMM20, TOMM40L, TOP1MT, TPH2, TRAF1, TRDMT1, TRIB2, TRIM2, TRIM27, TRIM44, TRIM46, TRMT1, TRMT112, TRUB1, TRUB2, TSC22D4, TSHZ2, TSPAN13, TSPAN14, TSPAN3, TSPAN9, TSTD1, TTC13, TTC14, TTC31, TTC7B, TTLL12, TUBA4A, TUBB, TUBG2, TUFT1, TULP3, TXNDC15, TXNDC16, TYSND1, TYW1, U2AF1L4, UBA3, UBE2G1, UBE2L6, UBE2S, UBE4B, UBL7, UBLCP1, UBXN7, UBXN8, UHRF1, ULK2, UNC119, UNC119B, UNC13B, UNC45A, UQCR11, USP11, USP15, USP32, USP38, USP46, USP5, VAMP4, VAT1L, VGF, VIL1, VIPR1, VMA21, VPS36, VWA5A, WDR1, WDR35, WDR6, WDR89, WNT5A, WSB1, WWC2, XK, XPO4, XPR1, XRCC2, XXYLT1, YBX1, YES1, YTHDF3, YWHAH, YWHAQ, ZBTB10, ZBTB12, ZBTB18, ZBTB24, ZBTB6, ZBTB7A, ZBTB7B, ZBTB7C, ZBTB9, ZC3HAV1L, ZCCHC3, ZCCHC9, ZDHHC1, ZDHHC2, ZDHHC20, ZDHHC8, ZFAND3, ZFAND6, ZFP3, ZHX1, ZIC5, ZKSCAN5, ZMPSTE24, ZNF10, ZNF107, ZNF165, ZNF217, ZNF24, ZNF277, ZNF3, ZNF347, ZNF430, ZNF438, ZNF467, ZNF48, ZNF519, ZNF558, ZNF622, ZNF655, ZNF761, ZNF768, ZNF800, ZNF853, ZNF93, ZNHIT6, ZSWIM8
Column: mmc2.xlsx-Supp_Table_4-Ensembl_ID
Caption: transcriptional regulator in PanNETs. From these, 46.78% were upregulated and 53.22% downregulated (Figure S2B; **Table S3**)  Data S1. Tables S3–S8

Genes (1591): A2M, AADAT, AAGAB, AAK1, AASDHPPT, ABCB8, ABCC2, ABCC3, ABCC8, ABO, ABTB3, ACBD5, ACE, ACER2, ACHE, ACOT11, ACOT2, ACOT7, ACP2, ACSL4, ACTMAP, ACVR1, ADAM19, ADCY7, ADGRB1, ADGRB2, ADGRG1, AGAP2, AGFG1, AIDA, AIP, AK3, AKR1B1, AKT1S1, ALCAM, ALDH1L2, ALDH3B2, ALDH4A1, ALDH5A1, ALDH9A1, ALG10, ALG10B, ALKBH4, ALKBH7, AMIGO2, AMMECR1, AMPD2, ANAPC13, ANKEF1, ANKFY1, ANKRD18B, ANKRD46, ANKRD50, ANO10, ANO6, ANP32E, ANTXR2, ANXA2, ANXA3, AOPEP, AP1M2, AP1S3, AP2A1, AP2B1, AP3M1, AP4B1, APBB2, APELA, APOD, APRT, AQP3, ARAP3, ARB2A, ARC, ARF3, ARFIP1, ARHGAP1, ARHGAP4, ARHGAP44, ARHGAP6, ARHGDIA, ARHGDIB, ARHGEF1, ARHGEF10, ARHGEF25, ARHGEF26, ARHGEF4, ARID5B, ARL1, ARL5A, ARMC1, ARNT, ARPC5, ARRDC4, ASB1, ASIC2, ATAD2, ATAD5, ATG4A, ATL3, ATOSB, ATP11B, ATP13A2, ATP1A1, ATP1A3, ATP1B1, ATP5MC1, ATP5MC3, ATP6AP1, ATP6V0A2, ATP6V0E1, ATP6V1G1, ATP8A2, ATP8B1, ATP9A, ATRX, AUNIP, B2M, B3GNT2, B3GNT3, B3GNT9, B4GALNT2, B4GAT1, B9D1, BAIAP3, BANF1, BATF3, BBLN, BCAT1, BCAT2, BCL2, BCL9, BCL9L, BEND3, BET1, BET1L, BEX2, BHLHE41, BICRAL, BLM, BLOC1S5, BLTP2, BMAL1, BMP8B, BMPR2, BOD1, BOLA2B, BPNT2, BRCA2, BRF1, BRIP1, BROX, BSCL2, BTBD3, BTBD8, BTRC, BUB3, C12orf57, C17orf58, C1orf116, C1orf210, C5orf15, C6orf120, C8orf82, CA11, CA9, CACHD1, CACNA1C, CACNB1, CACNG4, CALD1, CALU, CAMK1D, CAMK2B, CAMK4, CAMSAP2, CANX, CAPN5, CAPN8, CAPNS1, CAPZA1, CARD10, CARMIL2, CASK, CASP7, CASTOR1, CASTOR2, CAT, CBL, CBX3, CBX5, CCDC117, CCDC138, CCDC149, CCDC40, CCDC47, CCDC50, CCDC78, CCDC88C, CCDC9B, CCN1, CCNC, CCND2, CCND3, CCSAP, CD200, CD63, CD99L2, CDC25A, CDC50B, CDCP1, CDH11, CDH18, CDH24, CDH26, CDH6, CDHR1, CDK10, CDK2AP2, CDK6, CDK9, CDKL2, CDKN2B, CEACAM5, CEACAM6, CELF4, CELSR2, CENPH, CENPK, CENPP, CENPQ, CENPU, CENPV, CEP120, CEP128, CEP170, CERS4, CERS6, CES2, CFAP47, CFAP61, CFAP97, CGA, CGN, CHAC1, CHCHD10, CHD4, CHGA, CHGB, CHMP2B, CHMP4C, CHP1, CHPF, CHRD, CHRNB2, CHRNG, CHST15, CIART, CIB1, CIRBP, CITED4, CKAP4, CKMT1A, CKMT1B, CLASP2, CLDN3, CLIP2, CLIP4, CLK2, CLMN, CLNK, CLSTN3, CMSS1, CNN2, CNNM1, CNOT12, CNOT7, COA7, COIL, COL1A1, COL6A1, COLEC10, COMT, COPZ1, COQ10A, COQ4, COQ7, CORO1A, CORO2B, CORO6, COTL1, COX6B1, COX6C, COX7B, CPAMD8, CPLX1, CPM, CPNE1, CPTP, CRABP1, CRACR2B, CREB3L1, CREB5, CRELD2, CRISP3, CRK, CRTC1, CRTC2, CRTC3, CRY2, CRYM, CST3, CTH, CTNNBL1, CTNS, CTR9, CTSL, CTXN1, CUEDC1, CUL5, CUTA, CWC15, CX3CR1, CYB5D1, CYB5R3, CYBA, CYC1, CYP2J2, DACT2, DAGLA, DAP3, DARS2, DAZAP2, DBF4B, DBP, DBT, DCDC2, DCP1A, DCP2, DDA1, DDAH1, DDAH2, DDC, DDHD2, DDT, DDX10, DELE1, DENND1C, DENND2B, DENND5B, DENND6A, DEPDC1, DEPTOR, DERL1, DESI1, DESI2, DHFR2, DHPS, DHRS11, DHRS7, DHX32, DHX40, DHX8, DIP2B, DIRAS1, DISP3, DLG4, DLGAP1, DLL4, DMAP1, DMRTA1, DNAJB9, DNAJC10, DNAJC3, DNAJC4, DNALI1, DNER, DOC2B, DOCK6, DOK4, DOK7, DPYSL2, DPYSL3, DPYSL5, DRD4, DROSHA, DSCAM, DTL, DTNA, DTX3, DTX3L, DUSP11, DUSP23, DUSP5, DYNC2I1, DYNLT3, DYRK2, E2F7, EDEM3, EEA1, EEF1G, EEPD1, EFNA2, EFNA3, EFNB3, EFR3B, EGFL7, EHBP1L1, EID1, EID3, EIF3D, EIF4B, EIF4E2, EIF4E3, EIF4EBP2, EIF5B, ELAC2, ELAPOR1, ELMO3, ELOA, ELOF1, ELOVL2, ELOVL7, EMC10, EML2, EML3, EMP2, ENC1, ENDOV, ENOX2, ENTPD3, EPB41L1, EPDR1, EPHA7, EPHB3, EPHX1, EPOR, EPS8L1, ERAP1, ERBB3, ERCC5, ERF, ERG28, ERGIC1, ERGIC3, ERLEC1, ERLIN2, ERMP1, ERN1, ERO1A, ERP27, ESRP1, ESRRA, ESYT2, ETFDH, ETNK1, EXO1, F2R, F2RL1, F2RL3, F5, FA2H, FAAH, FAAP20, FADS1, FAM110A, FAM110C, FAM111B, FAM163A, FAM171B, FAM174C, FAM234B, FAM8A1, FANCA, FAR1, FARP1, FARP2, FBRS, FBXL12, FBXL17, FBXL6, FBXL8, FBXO41, FBXW7, FEM1B, FGFBP1, FGFR1, FHL3, FHOD1, FIGN, FKBP11, FKBP2, FKBP5, FKBP7, FNDC3A, FNIP2, FOXC1, FOXJ1, FOXO1, FOXO4, FOXO6, FRAS1, FREM1, FRK, FRMD6, FRMPD3, FRY, FTL, FTSJ1, FUCA1, FUT3, FXYD5, FXYD6, FYN, FZD3, FZD4, FZD6, FZD8, G3BP1, G3BP2, GABBR2, GABPA, GABPB1, GABPB2, GABRA2, GABRR1, GALE, GALNS, GAN, GAP43, GAS2L3, GBA1, GBA2, GDF11, GDF15, GDPGP1, GHDC, GINS4, GIPR, GJB1, GJB2, GLI4, GLRA3, GLUL, GMPPA, GMPPB, GMPR2, GNG10, GNPTAB, GNS, GOLGA4, GOLGA7B, GOLGA8N, GOLGA8O, GOLT1A, GOPC, GP2, GPC4, GPCPD1, GPM6B, GPN1, GPR137, GPR137B, GPR146, GPR155, GPR158, GPR162, GPRC5C, GPT2, GREB1L, GRIP2, GRM8, GRP, GRWD1, GSN, GSTM4, GTF3C4, GTPBP8, GXYLT1, GYG1, H2BC26, H3-3A, HAGHL, HAND2, HCLS1, HCN2, HDAC7, HEATR5B, HEATR6, HECTD4, HELB, HELLS, HELZ2, HERPUD2, HES1, HES4, HGFAC, HIGD2A, HIPK1, HIPK2, HIPK3, HIVEP3, HK2, HLF, HMG20B, HMGA2, HMGN4, HNRNPD, HOMER1, HOXC8, HPN, HPRT1, HS3ST1, HS3ST2, HS6ST1, HS6ST2, HS6ST3, HSD17B8, HSDL2, HSF4, HSH2D, HSP90B1, HSPA13, HSPG2, HUNK, HYI, HYOU1, IAH1, IARS2, ICMT, ID4, IDH3A, IDUA, IER3, IFI27L2, IFT70A, IGF1R, IGF2BP2, IGF2BP3, IGF2R, IGFBP5, IGFBPL1, IGFN1, IGSF3, IGSF8, IGSF9, IL10RB, IL12RB2, IL13RA2, IL17C, IL17RD, IL1R1, IL6R, IL6ST, ILDR2, IMPA2, IMPACT, INO80B, INTS3, IP6K2, IPO4, IPO8, IQSEC1, IRGQ, IRS2, IRS4, IRX5, ISCU, ISOC1, ITCH, ITGA6, ITGA9, ITM2B, ITM2C, ITPRID1, ITPRID2, IVNS1ABP, JAG1, JAK1, JKAMP, JPH1, JSRP1, JUN, KAZALD1, KBTBD8, KCNF1, KCNH6, KCNK1, KCNK12, KCNMA1, KCNQ5, KCTD1, KCTD10, KCTD12, KCTD16, KCTD20, KDM3A, KDM6B, KHNYN, KIAA0040, KIAA1191, KIAA1549L, KIF21A, KIF26A, KIF3C, KIF5B, KIFC2, KIFC3, KITLG, KLF16, KLF5, KLF7, KLHL15, KLHL41, KLHL42, KLHL8, KLHL9, KNTC1, KRCC1, KREMEN1, KRTCAP2, L1CAM, LACTB, LAMC2, LAMP2, LAMTOR2, LAMTOR3, LARGE1, LATS2, LBR, LCLAT1, LDAH, LDLRAD4, LDOC1, LEF1, LFNG, LGI2, LGR5, LILRA2, LIMCH1, LIN7A, LINGO2, LIPA, LIPH, LMNA, LNX1, LONRF3, LPCAT4, LPGAT1, LRP2, LRP4, LRP6, LRRC20, LRRC56, LRRC58, LRRC8B, LSAMP, LSM14A, LSM7, LTBP1, LTBP3, LTBP4, LYNX1, LYST, LZTS3, MACROD2, MAFF, MAGEF1, MAGT1, MAK16, MAL2, MAML2, MAN2B1, MANF, MAOA, MAP1A, MAP1LC3B, MAP2, MAP2K4, MAP7D2, MAPK8, MAPK9, MAPRE1, MAPRE3, MARCHF4, MARCHF9, MARVELD2, MAST3, MATCAP2, MATN2, MBOAT1, MBOAT2, MBOAT7, MBTPS1, MCFD2, MCL1, MCM10, MCM4, MDK, MED28, MEIS1, MET, MFSD6, MGAT4A, MGAT4B, MGST2, MIA3, MIB1, MICAL1, MICALL2, MIER3, MINAR1, MINDY2, MLEC, MLH3, MLLT1, MLPH, MMP10, MMP2, MMP24, MMS22L, MN1, MNX1, MOB3A, MOGS, MORF4L1, MOSPD3, MOXD1, MPPED1, MPZ, MRAS, MRPL18, MRPL3, MRPL34, MRPL58, MRPS12, MRPS21, MRRF, MSANTD3-TMEFF1, MSL3B, MSMO1, MSRB3, MST1, MSTO1, MTHFD1L, MTHFD2, MTMR12, MTPN, MTSS2, MTX1, MUC1, MUC13, MUC20, MUC3A, MUL1, MXD1, MXI1, MYADM, MYBL2, MYCBP2, MYDGF, MYO15A, MYO1C, MYO5A, MYO5B, MYO5C, MYRF, MYT1, MZF1, NABP1, NACC1, NAE1, NAGLU, NANP, NCKAP5, NCKAP5L, NCOA5, NCR3LG1, NCS1, NCSTN, NDC1, NDUFA1, NDUFA3, NDUFA5, NDUFV1, NECAB1, NECAP1, NEK7, NELFB, NEO1, NFASC, NFIB, NFKB2, NFYA, NGRN, NID1, NKD2, NKX2-2, NLGN2, NMRK1, NOB1, NOSTRIN, NPAS2, NPC1, NPIPB3, NPM3, NPTX1, NR0B1, NR1D1, NR1D2, NR1H2, NR2F6, NR6A1, NRARP, NRBF2, NRDE2, NREP, NSMAF, NT5C, NT5DC1, NT5DC2, NTN4, NUCB1, NUCLEOLIN, NUDT14, NUDT15, NUDT22, NUDT4, NUP50, NXPH1, NXT2, NYAP1, OBSCN, OBSL1, ODC1, OGFOD2, OGN, ONECUT2, OPN3, ORAI2, ORC1, ORC6, OSGEPL1, OSGIN2, OTUD3, OTUD6B, OXLD1, P2RY11, P4HTM, PABPC1L, PACSIN1, PAFAH1B1, PAGR1, PAIP2B, PAK3, PALD1, PANK3, PAPPA2, PBRM1, PBX1, PBX2, PC, PCDH1, PCDHAC1, PCOLCE, PCSK1N, PCSK2, PCYOX1, PCYT1B, PDCD6, PDE11A, PDE1C, PDE4B, PDIA3, PDIA4, PDIA6, PDP1, PDSS1, PDZD11, PELI1, PER1, PER2, PER3, PFAS, PGAM1, PGAP3, PGM1, PGPEP1, PGRMC2, PHACTR2, PHC1, PHF23, PHLDA1, PHLDB3, PHLPP1, PHLPP2, PI4K2B, PIAS3, PIEZO1, PIGO, PIK3AP1, PIK3C2G, PITPNB, PITPNM1, PJA2, PKDCC, PKIA, PKN2, PLA2G3, PLA2G4A, PLAU, PLD6, PLEC, PLEKHA1, PLEKHA3, PLEKHA6, PLEKHA8, PLEKHG3, PLEKHM3, PLOD3, PLPP2, PLS3, PLXNB3, PLXND1, PNKD, PNPLA6, PNPLA7, PNRC1, POF1B, POFUT2, POLA1, POLA2, POLE, POLM, POLQ, POLR1A, POLR2I, POLR2M, POLR3E, POM121, POP1, PPFIA3, PPIB, PPIC, PPIL2, PPM1A, PPM1L, PPP1CC, PPP1R16A, PPP1R26, PPP1R35, PPP2R1B, PPP2R3C, PPP3CA, PPP4R4, PRC1, PRCP, PRDX5, PRIM2, PRKAG2, PRKCD, PRKCI, PRKCSH, PROM2, PROX1, PRPF38A, PRRC2B, PRRC2C, PRSS16, PRSS22, PRX, PRXL2A, PSD4, PTCD2, PTCHD1, PTCHD4, PTGS1, PTK2, PTK2B, PTMA, PTPMT1, PTPN1, PTPN13, PTPN3, PTPN6, PTPRJ, PTPRM, PTPRZ1, PXYLP1, PYGO2, PYROXD2, QNG1, QPCT, RAB10, RAB14, RAB26, RAB30, RAB39A, RAB3B, RAB3D, RAB7A, RAB8B, RABAC1, RABGGTB, RAD50, RAD51, RALB, RAP1A, RAP1B, RAP2A, RAPGEF3, RB1CC1, RBM18, RBPJ, RC3H2, RCHY1, RDX, RETREG2, RETREG3, RFK, RFLNA, RFTN1, RGL2, RGL3, RGS14, RGS3, RGS4, RGS6, RHOBTB2, RHPN1, RNASEK, RNASET2, RNF144A, RNF19B, RNF4, RNF6, RNPS1, ROBO1, ROBO2, ROR1, RPL13, RPL15, RPL17, RPL27, RPL31, RPL34, RPL35, RPL36, RPL36A, RPL37, RPL37A, RPL38, RPL41, RPL6, RPL7, RPL7A, RPN1, RPN2, RPS10, RPS15A, RPS17, RPS18, RPS24, RPS29, RPS3, RPS3A, RPS4X, RPS6KA5, RPSA, RRAGD, RRAS2, RRM1, RRM2, RRM2B, RRN3, RRS1, RSAD1, RSL24D1, RSPRY1, RSRC1, RSRP1, RTF1, RTN4IP1, RUSC1, RUVBL2, RXYLT1, S100A10, S100A11, S100A16, S100A6, SACK1G, SALL2, SAMD5, SAMD8, SAP130, SAR1B, SARM1, SARS2, SATB2, SBDS, SBNO1, SCAF1, SCAMP1, SCG5, SCML1, SCNN1B, SCOC, SCRN2, SCRT1, SDC4, SEC11C, SEC23A, SEC23B, SEC24A, SEC24B, SEC24C, SEC61G, SEC62, SEL1L, SEL1L3, SELENBP1, SELENOP, SELENOW, SEMA4G, SEMA6D, SEMA7A, SEPTIN10, SEPTIN11, SERF2, SERPINE1, SERPINI1, SERTAD3, SESN3, SEZ6L2, SF3B4, SFT2D2, SFXN5, SGCB, SGMS2, SGO1, SGSH, SGSM2, SGTA, SH3BGRL2, SH3PXD2A, SH3TC1, SHANK3, SHCBP1, SHISA5, SIL1, SIPA1, SIRT2, SIX1, SKAP1, SKI, SKP2, SLC11A2, SLC12A9, SLC16A9, SLC19A3, SLC1A2, SLC1A4, SLC20A1, SLC23A2, SLC25A23, SLC25A24, SLC25A35, SLC25A36, SLC25A40, SLC25A45, SLC25A6, SLC26A1, SLC26A6, SLC27A3, SLC33A1, SLC33A2, SLC35C1, SLC35D4, SLC36A1, SLC37A4, SLC39A4, SLC39A7, SLC39A8, SLC39A9, SLC41A1, SLC45A3, SLC45A4, SLC4A11, SLC52A2, SLC67A1, SLC6A9, SLC71A1, SLC75A1, SLC7A2, SLC7A6, SLC8A2, SLC9A2, SLF1, SLIT1, SLIT2, SLK, SLX1A, SMAD2, SMAD3, SMAD9, SMAP1, SMC5, SMIM13, SMOC2, SMTN, SNAPC1, SNCA, SNCG, SNRNP27, SNTB2, SNX10, SOAT1, SOCS4, SOCS5, SON, SORT1, SOWAHC, SOX12, SOX13, SPATA20, SPCS2, SPIN4, SPIRE1, SPP1, SPPL2A, SPRED1, SPRED3, SPRY2, SPRY4, SPTLC1, SPTLC2, SPTSSB, SPX, SRD5A3, SRF, SRP72, SRPRA, SRRM4, SS18, SS18L1, SSBP3, SSBP4, SSH1, SSH2, SSR1, SSR2, SSR4, SST, SSTR5, ST3GAL2, ST6GAL1, ST8SIA1, STAG2, STARD13, STARD4, STC1, STC2, STEAP3, STIM2, STING1, STK11IP, STK16, STK32A, STK35, STK36, STK38L, STRADB, STRBP, STT3A, STX2, SUCLG1, SUCNR1, SUGT1, SUMF2, SV2A, SYNE1, SYNE2, SYNGAP1, SYNJ2BP, SYNRG, SYP, SYS1, SYT13, SYT2, SYT5, SYTL5, SYVN1, TACR1, TADA3, TAF9B, TAP2, TAPT1, TARBP2, TATDN1, TBC1D4, TBL1X, TBL1XR1, TC2N, TCP11L1, TCP11L2, TCTN2, TDG, TEAD3, TEC, TENM4, TESK1, TET1, TGFBI, TGFBR2, THBS3, THG1L, THSD7B, THUMPD1, THUMPD3, TICRR, TIMM17B, TIMP1, TIMP2, TJP3, TK2, TKFC, TLE2, TLE5, TLE6, TLN1, TM4SF18, TM9SF1, TM9SF2, TM9SF3, TMBIM4, TMC4, TMED10, TMEM126B, TMEM134, TMEM145, TMEM147, TMEM14A, TMEM154, TMEM170B, TMEM181, TMEM53, TMEM59, TMEM63C, TMEM64, TMEM97, TMPO, TMPPE, TNFRSF11B, TNFRSF12A, TNFRSF13C, TNFSF10, TNFSF13, TNFSF15, TNNT1, TNR, TOB1, TOMM20, TOMM40L, TOP1MT, TPH2, TRAF1, TRDMT1, TRIB2, TRIM2, TRIM27, TRIM44, TRIM46, TRMT1, TRMT112, TRUB1, TRUB2, TSC22D4, TSHZ2, TSPAN13, TSPAN14, TSPAN3, TSPAN9, TSTD1, TTC13, TTC14, TTC31, TTC7B, TTLL12, TUBA4A, TUBB, TUBG2, TUFT1, TULP3, TXNDC15, TXNDC16, TYSND1, TYW1, U2AF1L4, UBA3, UBE2G1, UBE2L6, UBE2S, UBE4B, UBL7, UBLCP1, UBXN7, UBXN8, UHRF1, ULK2, UNC119, UNC119B, UNC13B, UNC45A, UQCR11, USP11, USP15, USP32, USP38, USP46, USP5, VAMP4, VAT1L, VGF, VIL1, VIPR1, VMA21, VPS36, VWA5A, WDR1, WDR35, WDR6, WDR89, WNT5A, WSB1, WWC2, XK, XPO4, XPR1, XRCC2, XXYLT1, YBX1, YES1, YTHDF3, YWHAH, YWHAQ, ZBTB10, ZBTB12, ZBTB18, ZBTB24, ZBTB6, ZBTB7A, ZBTB7B, ZBTB7C, ZBTB9, ZC3HAV1L, ZCCHC3, ZCCHC9, ZDHHC1, ZDHHC2, ZDHHC20, ZDHHC8, ZFAND3, ZFAND6, ZFP3, ZHX1, ZIC5, ZKSCAN5, ZMPSTE24, ZNF10, ZNF107, ZNF165, ZNF217, ZNF24, ZNF277, ZNF3, ZNF347, ZNF430, ZNF438, ZNF467, ZNF48, ZNF519, ZNF558, ZNF622, ZNF655, ZNF761, ZNF768, ZNF800, ZNF853, ZNF93, ZNHIT6, ZSWIM8
Column: mmc2.xlsx-Supp_Table_4-Gene
Caption: transcriptional regulator in PanNETs. From these, 46.78% were upregulated and 53.22% downregulated (Figure S2B; **Table S3**)  Data S1. Tables S3–S8

Paper: PMC10767201 (part 1 of 3)
